Source: Rummagene, which extracts columns of genes from supplementary tables. Genes are given as human symbols even where the study used another organism, and not in the table's order.

Genes (163): ACVR1B ADAM12 ADSL AGER ALB ALCAM ANGPT2 APOA1 APP B2M BOC C5 CAMK2A CAMK2B CAMK2D CCDC80 CCL13 CCL15 CCL20 CCL5 CDON CFI CKB CMA1 COL18A1 COL23A1 CRISP3 CSK CSRP3 CST3 CTSA CTSB CTSH CTSS CTSV CXCL11 CXCL6 DDC DKK1 DKK4 DYNLL1 ECM1 EFNA2 EGFR EIF5A EPHA3 EPHB2 F11 FER FGF12 FGFR1 FN1 FSTL1 FSTL3 FYN GAS1 GDI2 GFRA1 GNS GPC2 GPNMB GRK2 GRN GSN H1-2 H3C1 HMGN1 HS6ST1 HSD17B10 HSPA1A HSPB1 ICAM5 ICOS IFNL1 IGF1R IGFBP2 IGFBP5 IGFBP7 IL15RA IL17RA IL6ST ISG15 KIF23 KLK13 L1CAM LCN2 LGALS3BP LGALS8 LIFR LRIG3 LRPAP1 LY9 LYN MAP2K3 MAPK14 MATN2 MCL1 MDK MET METAP1 METAP2 MFGE8 MICB MMP2 MPL MRC2 NACA NID1 NLGN4X NOTCH1 NRP1 NRXN3 NUDCD3 PARK7 PCSK9 PDE11A PDK1 PDPK1 PEBP1 PF4 PLAT PLAU PLAUR PLCG1 PLXNB2 PON1 POSTN PPA1 PRKACA PRKCA PROK1 PRTN3 PSMA2 PTN RNASEH1 ROBO2 RTN4R SERPINA3 SERPINE1 SERPINE2 SFRP1 SLAMF7 SNX4 SPARC SRC SSRP1 STAT3 STC1 TBP TF TFPI TGFBI THBS1 THBS2 TIMP2 TK1 TNC TNFRSF1A TNFRSF21 UBE2N UNC5C UNC5D XRCC6
Column: fmicb-10-00596.nxml--Unnamed_0
Caption: program as overall activated or inhibited despite the large numbers of differentially expressed proteins (**Table 3**)  U-251 axonal guidance proteins significantly dysregulated by ZIKV by 48 hpiADAM12EFNA2EPHA3EPHB2FGFR1FYNL1CAMMETMMP2NRP1PLCG1PLXNB2PRKACAPRKCAPROK1ROBO2RTN4RUNC5CUNC5D

Genes (19): ADAM12 EFNA2 EPHA3 EPHB2 FGFR1 FYN L1CAM MET MMP2 NRP1 PLCG1 PLXNB2 PRKACA PRKCA PROK1 ROBO2 RTN4R UNC5C UNC5D
Column: fmicb-10-00596.nxml--Entrez_Gene_Symbol

Paper: PMC6448030
